Paper: PMC5746864
Source: Rummagene, which extracts columns of genes from supplementary tables. Genes are given as human symbols even where the study used another organism, and not in the table's order.

Column: oc7b00486.nxml--enzyme
Caption: 7 was evaluated against a panel of human PTPs and a generic cysteine protease (**Table 2**)  Selectivity Profile of STEP Inhibitor 7 against a Panel of Human PTPs and a Cysteine ProteaseSTEPHePTPLMW-PTPTC-PTPPTP1BLARCD45MKP5cathepsin B
Genes (7): PTPRC PTPRF DUSP10 PTPN1 PTPN2 ACP1 PTPN5
